Paper: PMC8841340
Gene lists read by software from the paper's tables and supplementary files (Rummagene). Names were converted to human gene symbols, whatever the organism studied; row order is not kept.

Column: fcell-09-810232.nxml--Factor
Caption: in disease states, which can enable the discovery of new therapeutic targets for CVDs (**Table 2**)  scRNA-seq and cardiovascular diseaseP53CKAP4CTHRC1AEBP1ELK1, NRF1/2IL-11MEOX1ion channelsECsACKR1+ ECsa series of factorsRA signalingERG
Genes (7): AEBP1, CKAP4, IL11, ERG, TP53, CTHRC1, MEOX1
